Paper: PMC9537523 (part 4 of 5)
Source: Rummagene, which extracts columns of genes from supplementary tables. Genes are given as human symbols even where the study used another organism, and not in the table's order.

Column: 41467_2022_33364_MOESM7_ESM.xlsx-scores_wilcoxon_1_MONTH_ORG-IP-IN_n
Caption: fetal human cortex (CTX), LGE, or MGE at 7, 9, and 11 PCW8 (Fig. **4**)  Supplementary Data 4
Genes (956): ABAT, ABCA1, ACAA2, ACIN1, ACTG1, ACTR10, ACTR1A, ADGRA1, ADGRG1, ADH5, ADI1, AGO1, AGPAT4, AGPAT5, AHCYL1, AIF1L, AK3, AK4, AKIRIN2, ALDH9A1, ALDOA, AMBN, AMER2, ANAPC13, ANGPTL1, ANKRD11, ANKS1B, ANOS1, ANP32A, ANTXR1, APEX1, APP, ARF4, ARHGDIA, ARHGEF2, ARHGEF9, ARID1A, ARID4B, ARIH1, ARK2C, ARL3, ARL4D, ARMH4, ARPC3, ARVCF, ARX, ASCL1, ASCL2, ASF1A, ASS1, ATCAY, ATOSB, ATP2B4, ATP5F1B, ATP5MC2, ATP5PB, ATP5PO, ATP6V0E1, ATP6V1D, ATP6V1E1, ATP6V1F, ATP6V1G1, ATP6V1H, AUTS2, BAG5, BAZ1A, BAZ1B, BAZ2A, BCAS2, BCL11A, BCL11B, BCL7A, BDH2, BEND5, BID, BMI1, BNIP3, BNIP3L, BRD3, BTF3, BTF3L4, BTG1, BTG2, C11orf58, C11orf96, C14orf132, C4orf46, C6orf62, CADM4, CALB1, CALB2, CALCOCO1, CALM2, CAPRIN1, CARD19, CARHSP1, CASP6, CBR4, CCAR1, CCDC14, CCDC50, CCDC77, CCDC88A, CCDC88C, CCND2, CCNG2, CCNH, CCT3, CCT6A, CCT7, CCT8, CD24, CD2BP2, CDC34, CDC42EP4, CDCA7, CDCA7L, CDK4, CDK6, CDKN1B, CDKN1C, CELF1, CELF3, CEMIP2, CENPV, CEP162, CEP170, CEP68, CERS6, CFAP20, CHD4, CHD6, CHD7, CHIC2, CHMP1B, CHMP5, CHTF8, CIAO2A, CIAPIN1, CIART, CIRSR, CITED2, CKB, CKS2, CLDND1, CLIC1, CLIC4, CLIP3, CLK3, CLNS1A, CNIH4, CNTFR, CNTN2, CNTN4, COL1A2, COL9A3, COMMD3, COMMD6, COPS2, CORO1C, CORO2B, COX7C, CPNE1, CPSF6, CRB1, CREB1, CREB5, CRIP2, CRIPT, CRMP1, CRYBG3, CRYZL1, CSNK1A1, CSNK2A1, CSNK2B, CSRNP3, CST3, CTBP2, CYB5R4, CYBC1, CYTH2, CYYR1, DAZAP2, DBN1, DCC, DCLK1, DCLK2, DCPH1, DCTN2, DCTN3, DCX, DDA1, DDAH2, DDIT4, DDR1, DDX24, DDX5, DDX52, DECR1, DHX40, DIP2C, DLGAP4, DLK1, DLL1, DLL3, DLX1, DLX2, DLX5, DLX6, DMAC2, DMRTA1, DNAAF2, DNAH11, DNAJA1, DNAJB6, DNAJB9, DNAJC1, DNAJC7, DNTTIP1, DPF2, DPH3, DPYSL4, DSC2, DTD1, DUSP10, DYNC1I1, DYNC1I2, DYRK3, EAF1, ECI2, EEF1A1, EEF1D, EEF2, EFNB1, EFS, EGLN3, EID1, EIF1, EIF1AY, EIF1B, EIF2A, EIF3A, EIF3D, EIF3E, EIF3F, EIF3H, EIF3L, EIF3M, EIF4A1, EIF4B, EIF4E2, EIF4H, ELAVL2, ELAVL3, ELAVL4, ELF2, ELP2, EMC6, ENAH, ENO1, ENY2, EPS8L1, ERICH1, ERV3-1, ESD, ETV1, EWSR1, EXOC5, EZH2, FADS1, FAM110A, FAM110B, FAM133B, FAM168A, FAM221A, FAM222A, FAM32A, FAM53C, FBLN1, FBXO21, FBXO8, FBXW7, FGD4, FGF19, FLAD1, FNDC5, FOXG1, FRYL, FSCN1, FSD1L, FTL, FUNDC2, FXR1, FZD3, GABARAPL1, GAD1, GAD2, GADD45G, GALNT2, GALP, GAPDH, GATM, GDI1, GDI2, GFRA1, GHRH, GLCE, GLUL, GNAI2, GNAI3, GNG5, GNG8, GOLIM4, GPC2, GPC4, GPR137B, GPRC5B, GPSM1, GPT2, GRIA3, GRSF1, GSE1, GSX2, GTF2B, GTF2I, GYG1, H1-0, H1-2, H2AC25, H2AC6, H2AC8, H2AZ2, H2BC21, H2BC5, H3-3A, H3-3B, H4C5, HAT1, HDAC2, HDAC5, HDIP1, HES6, HID1, HILPDA, HIPK2, HMGB3, HMGN2, HNRNPA0, HNRNPA1, HNRNPA1L2, HNRNPA2B1, HNRNPAB, HNRNPC, HNRNPDL, HNRNPH1, HNRNPH3, HNRNPK, HNRNPM, HNRNPU, HP1BP3, HSP90AB1, HSPB1, HTATSF1, ID2, IDH2, IDH3G, IFI27L2, IFT81, IGBP1, IGF2BP2, IGF2BP3, IGFBP2, IGFBPL1, IK, ILF3, INO80C, INPPL1, INSM1, ISCA1, ISL1, ISY1, ITGB1, ITGB8, ITM2A, JAM3, JKAMP, JOSD2, JPT1, JUND, KANSL1, KAT6B, KAT7, KCNN1, KCNQ2, KDM1A, KDM3A, KDM5B, KDM6B, KHDRBS1, KIAA1191, KIF5B, KLF7, KLHDC8A, KLHL24, KLHL28, KLHL7, KMT2A, KMT2E, KMT5C, KNDC1, KXD1, LARP7, LDHA, LDHB, LEMD1, LEPROT, LEPROTL1, LIMD2, LMNA, LMO1, LMO3, LOXL1, LRRC42, LYPD1, LYPLA2, LZTS1, MAD2L2, MAF1, MAGI2, MAGI3, MAP1A, MAP1B, MAP1LC3B, MAP2, MAP4K4, MAPK7, MAPKAPK2, MARCKSL1, MBTD1, MCL1, MDK, ME2, MED17, MED28, MED30, MEGF9, MEIS2, MESD, MEST, MEX3A, MFNG, MIDN, MKRN1, MLF2, MLLT11, MLXIP, MMADHC, MOB4, MPPED2, MPST, MRFAP1, MRPL10, MRPL15, MRPL42, MRPL50, MRPL9, MSI1, MSI2, MSN, MSRA, MTAP, MTCH2, MTF2, MTSS1, MXI1, MYEF2, MYO10, MYO1B, MYT1, N4BP2L2, NACA, NAP1L1, NAV2, NCAN, NCBP2, NCOA1, NDUFA10, NEDD4L, NEMF, NHSL1, NIN, NIPBL, NKAIN3, NKAIN4, NKIRAS2, NME4, NNAT, NOL3, NONO, NOP53, NOSIP, NOTCH1, NOVA1, NOVA2, NPM1, NPY, NREP, NRIP1, NRXN3, NSA2, NUDT5, NUMA1, NUP93, NXN, OAZ1, OAZ2, ODC1, OLA1, OS9, OSER1, OTUB1, OXR1, PABPC1, PABPN1, PAIP2, PAK2, PAK3, PAQR6, PARM1, PBX1, PCBP2, PCBP4, PCDHB15, PCDHB2, PCMTD1, PCNP, PCP4, PDAP1, PDCL, PDLIM7, PDZRN3, PEG10, PELI1, PELI2, PEX16, PFDN1, PFN2, PGAM1, PGK1, PHB2, PHC2, PHF14, PHF21B, PHLDA1, PHYKPL, PIP5K1B, PKIG, PLD5, PLK3, PLOD2, PLPP5, PLS3, PMPCB, PNISR, PNMA1, PNRC1, POLR1D, POLR2A, POLR2K, PON2, POU3F4, PPP1R14B, PPP1R15A, PPP4R1, PPP4R3B, PRAG1, PRDX2, PRELID3B, PRKX, PROX1, PRPF18, PRPSAP2, PRR14L, PRTFDC1, PSMA4, PSMB1, PSMB2, PSMB6, PSMC6, PSMD6, PSMG2, PTMA, PTS, PTTG1IP, PUF60, QPRT, RAB11A, RAB1A, RAB31, RAB7A, RABGGTB, RACK1, RALY, RAN, RARA, RASD1, RASSF10, RBIS, RBM10, RBM25, RBM3, RBM4B, RBM8A, RBMX, RBP1, RBPJ, RCN2, RCOR2, REPIN1, RFTN2, RFXANK, RGS16, RGS20, RHOBTB3, RIC3, RNASEH2B, RND3, RNF114, RNF13, RNF130, RNF146, RNF181, RNF19A, RNF24, RNF44, ROBO2, RP9, RPAIN, RPL10, RPL10A, RPL11, RPL12, RPL13, RPL13A, RPL14, RPL15, RPL18, RPL18A, RPL19, RPL21, RPL22, RPL23, RPL23A, RPL24, RPL26, RPL27, RPL27A, RPL28, RPL29, RPL3, RPL30, RPL31, RPL32, RPL34, RPL35A, RPL36, RPL36A, RPL36AL, RPL37, RPL37A, RPL39, RPL4, RPL5, RPL6, RPL7, RPL7A, RPL8, RPL9, RPLP0, RPLP1, RPLP2, RPN2, RPS10, RPS11, RPS12, RPS13, RPS14, RPS15, RPS15A, RPS16, RPS17, RPS18, RPS19, RPS20, RPS21, RPS23, RPS24, RPS25, RPS27, RPS27A, RPS27L, RPS28, RPS29, RPS3, RPS3A, RPS4X, RPS4Y1, RPS5, RPS6, RPS7, RPS8, RPS9, RPSA, RSL24D1, RSRC2, RTF1, RTF2, RTL8C, RTN3, RTN4, RTRAF, RUNDC3A, S100A6, SAFB2, SALL1, SART1, SATB1, SCGN, SCP2, SCRG1, SCRT2, SDCBP, SEC11C, SEC22B, SEC61G, SECISBP2, SELENOK, SENP2, SERINC2, SERP1, SERPINF1, SERTAD3, SERTAD4, SETBP1, SEZ6, SF1, SF3B1, SFPQ, SGCE, SH3BGRL3, SH3BP4, SH3GLB1, SHB, SHD, SHISA2, SHKBP1, SHMT2, SHPRH, SINHCAF, SKA2, SKIDA1, SKP1, SLAIN2, SLC10A4, SLC16A3, SLC16A9, SLC25A13, SLC25A6, SLC32A1, SLCO5A1, SLU7, SMAD9, SMARCA4, SMARCA5, SMARCB1, SMARCC1, SMARCD1, SMOC1, SNAPIN, SNF8, SNN, SNRNP70, SNRPB2, SNRPE, SNRPF, SNX18, SORCS2, SOX11, SOX3, SOX4, SOX5, SOX6, SOX9, SP3, SP8, SP9, SPAG9, SPECC1, SPG21, SPON2, SRRM2, SRRM3, SRRM4, SRSF10, SRSF3, SRSF5, SRSF6, SRSF7, SSBP3, SSR2, ST13, ST18, ST8SIA2, STARD3, STARD3NL, STK33, STMN3, STX2, SUB1, SUMO2, SUPT4H1, SUPV3L1, SVIL, SYBU, SYF2, SYNE2, SYNPR, SYT11, SYT17, TAC3, TAF7, TAFA5, TAGLN3, TBCC, TBPL1, TCAF1, TCEAL9, TCF12, TCF3, TCF4, TDG, TEAD2, TERF2IP, TESC, TET1, TFDP2, TH, THOC2, THTPA, TIA1, TIAL1, TIAM2, TLE1, TLE3, TMED4, TMEM123, TMEM131L, TMEM169, TMEM178A, TMEM59, TMEM97, TMEM98, TMTC4, TMUB2, TNIP1, TOMM20, TOMM22, TOP1, TOP2B, TOX3, TP53I11, TP53I3, TPGS2, TPI1, TPPP3, TPT1, TRA2A, TRAF4, TRIM13, TRIR, TRMT9B, TSC22D4, TSG101, TSKU, TSPAN11, TSPAN3, TSPO, TUBA1A, TUBB, TUBB2B, TXNIP, UBA5, UBA52, UBB, UBE2B, UBE2D1, UBE2D3, UBE2I, UBE2L3, UBE2L6, UBE2Q2, UBQLN1, UBXN1, UBXN4, UCP2, UFC1, UPF3B, UQCRB, USO1, UTRN, UXT, VAPA, VBP1, VDAC2, VEGFA, VEZF1, VEZT, VGLL4, VPS72, WBP2, WDR13, WDR26, WIPI1, WSB1, YAE1, YIPF3, YIPF6, YPEL2, YPEL5, YTHDF2, ZBED4, ZBTB17, ZBTB18, ZEB2, ZFAND5, ZFAND6, ZFTA, ZKSCAN1, ZMIZ1, ZMYM2, ZNF100, ZNF195, ZNF207, ZNF219, ZNF254, ZNF292, ZNF326, ZNF385A, ZNF43, ZNF430, ZNF462, ZNF626, ZNF638, ZNF738, ZSCAN16, ZSCAN18

Column: 41467_2022_33364_MOESM7_ESM.xlsx-scores_wilcoxon_1_MONTH_ORG-NP1_n
Caption: fetal human cortex (CTX), LGE, or MGE at 7, 9, and 11 PCW8 (Fig. **4**)  Supplementary Data 4
Genes (972): ACAA2, ACP1, ACTL6A, ACTN1, ADH5, AGPAT2, AGTRAP, AHCY, AIF1L, AIG1, AK2, AK3, AK4, AKR1A1, AKR1B1, AKR7A2, ALDH6A1, ALDH7A1, ALDOA, ALDOC, AMMECR1, ANAPC16, ANP32A, ANP32B, ANP32E, ANTXR1, ANXA2, ANXA5, AP3B1, APEX1, ARHGAP5, ARID5B, ARL6IP4, ARL6IP6, ARLN, ASF1B, ASPH, ASPM, ATAD2, ATAD5, ATP1A2, ATP5MC2, ATRAID, AURKA, AURKB, B2M, BANF1, BARD1, BAZ1A, BAZ2B, BBX, BCAT1, BCCIP, BCL2L12, BDH2, BET1, BIRC5, BNIP3, BNIP3L, BOC, BOD1, BRCA1, BSG, BTF3, BTG1, BTG3, BUB1, BUB1B, BUB3, C11orf87, C1orf174, C1orf35, C21orf58, CA14, CALD1, CALR, CALU, CAMTA1, CASP6, CCDC14, CCDC160, CCDC18, CCDC34, CCDC74A, CCN1, CCNA2, CCNB1, CCNB1IP1, CCNB2, CCND1, CCNG1, CCT3, CCT4, CCT7, CCT8, CD82, CD99, CDC20, CDC26, CDC40, CDCA2, CDCA3, CDCA4, CDCA5, CDCA7L, CDCA8, CDH2, CDK1, CDK4, CDKN3, CDO1, CDT1, CENPA, CENPC, CENPE, CENPF, CENPH, CENPK, CENPM, CENPN, CENPU, CENPV, CENPW, CEP135, CEP70, CETN2, CHAF1A, CHCHD2, CHCHD3, CHEK1, CHTOP, CIART, CIB1, CKAP2, CKAP2L, CKB, CKS1B, CKS2, CLIC1, CLNS1A, CLSPN, CLU, CMBL, CMTM3, CMTM6, CMTM8, CNBP, CNIH1, CNPY4, CNTLN, COA1, COA4, COL11A1, COL2A1, COL4A5, COL4A6, COL5A2, COPS6, COPZ1, CPSF6, CRB2, CREM, CSRP2, CST3, CTNNAL1, CTNNB1, CTSC, CXCR4, CYB5B, CYBA, CYREN, CYYR1, DAP, DARS1, DBF4, DCBLD2, DCTPP1, DDAH1, DDIT4, DDOST, DDX39A, DDX46, DEK, DEPDC1, DEPDC1B, DHCR7, DHFR, DHX9, DKC1, DLGAP5, DLK1, DMAC1, DNAH11, DNAJB4, DNAJC19, DNAJC9, DNPH1, DPCD, DPH5, DPM1, DPM3, DPPA4, DSN1, DTWD1, DTYMK, DUSP14, DUT, DYNC2I1, DYNC2I2, DYNC2LI1, DYRK4, EBPL, ECI2, EDNRB, EEF1A1, EEF1B2, EEF1D, EFEMP1, EFNA4, EFNA5, EFNB1, EIF2S3, EIF3A, EIF3D, EIF3E, EIF3F, EIF3H, EIF3I, EIF3L, EIF3M, EIF4A3, EIF4B, EIF5A, ELAVL1, ELOVL5, EMP2, EMP3, EMX2, ENO1, ENY2, EPB41L2, EPHA4, ERGIC3, ERH, ESD, ETV1, ETV5, EXOSC7, EXOSC8, EXTL2, EZH2, FABP7, FADS1, FAM13A, FAM162A, FANCI, FAU, FBL, FBLN1, FBXO16, FBXO5, FDFT1, FDPS, FDX1, FEN1, FEZF1, FEZF2, FGFBP3, FGFR1, FILIP1, FKBP10, FLRT3, FN1, FOXG1, FOXM1, FRMD4B, FRZB, FSTL1, FUBP1, FUS, FXN, FZD2, FZD3, FZD5, G3BP1, GALM, GALNT12, GAPDH, GAR1, GAREM1, GAS1, GCA, GCNT1, GDI2, GGA2, GGCT, GINS2, GINS4, GLI3, GLO1, GMNN, GNG11, GNG5, GNPDA1, GOLIM4, GPC3, GPC6, GPM6B, GPN1, GPR143, GPRC5B, GPX7, GPX8, GSTO1, GSTP1, GSX2, GTSE1, GULP1, GYPC, H1-2, H2AJ, H2AX, H2AZ1, H2AZ2, HADH, HADHA, HADHB, HAT1, HAUS1, HBP1, HDGF, HEBP1, HELLS, HES1, HES4, HIBCH, HILPDA, HINT1, HJURP, HLA-A, HLA-B, HLA-C, HMG20B, HMGA1, HMGA2, HMGB1, HMGB2, HMGB3, HMGCS1, HMGN1, HMGN2, HMGN3, HMGN5, HMGXB4, HMMR, HNRNPA1, HNRNPA1L2, HNRNPA2B1, HNRNPA3, HNRNPC, HNRNPD, HNRNPDL, HNRNPF, HNRNPH1, HNRNPH3, HNRNPK, HNRNPM, HNRNPR, HNRNPU, HPF1, HS6ST2, HSP90AB1, HSP90B1, HSPA5, HSPB1, HSPD1, HSPE1, ID4, IFI6, IFITM2, IFITM3, IFT22, IFT25, IFT57, IFT74, IGFBP2, IKBIP, ILF2, ILF3, IMMP1L, IMPDH2, INTU, IPO5, ISOC2, ISYNA1, ITGB3BP, JADE1, JAM2, KCNQ3, KCTD6, KDELR1, KDELR2, KHDRBS1, KIF14, KIF15, KIF18A, KIF20B, KIF22, KIF23, KIF2C, KIF4A, KIF9, KITLG, KNL1, KNOP1, KNSTRN, KPNA2, KXD1, LAPTM4B, LARP7, LBR, LDB2, LDHA, LDHB, LGALS3BP, LHFPL6, LHX2, LIG1, LMNB1, LMO1, LPAR4, LRPAP1, LRRC1, LRRC17, LSM14A, LSM2, LSM4, LSM5, LSM6, LSM8, LSR, LTA4H, LTBP4, LUC7L3, LYN, LYRM4, MACROH2A1, MAD2L1, MAGED2, MAGOH, MAPKAPK3, MARCKS, MASP1, MAT2A, MCM10, MCM2, MCM3, MCM4, MCM5, MCM6, MCM7, MCUB, MDK, MEA1, MED28, MED30, MELK, MESD, METRN, METTL21A, MFAP1, MFAP2, MFGE8, MGME1, MID1, MIF, MIS18A, MIS18BP1, MIX23, MKI67, MLF1, MMAB, MMS22L, MND1, MOB3B, MPDZ, MPI, MPST, MRPL11, MRPL13, MRPL19, MRPL51, MRPL57, MRPS27, MSH6, MSI1, MSMO1, MSN, MT-ND6, MXD3, MYL12A, MYO10, NAA50, NACA, NAE1, NAP1L1, NASP, NCAPG, NDC80, NEK2, NENF, NES, NFE2L2, NFIB, NFYC, NHP2, NIFK, NKAIN3, NKTR, NME4, NMU, NONO, NOP53, NOTCH1, NOTCH2, NPC2, NPM1, NSMCE4A, NUAK2, NUCKS1, NUCLEOLIN, NUDC, NUDCD2, NUDT1, NUDT15, NUDT5, NUF2, NUP107, NUP35, NUSAP1, OARD1, OBSL1, ODC1, OIP5, ORC3, ORC6, OSBPL1A, OSTC, OTX2, P3H4, P4HA1, P4HB, PA2G4, PABPC1, PAICS, PALLD, PARP1, PAWR, PBK, PCBP2, PCDH19, PCLAF, PCNA, PCNP, PDIA3, PDIA4, PDIA6, PEF1, PEX19, PEX2, PGD, PGK1, PGM1, PHF19, PHGDH, PHIP, PHTF1, PIF1, PIGX, PIH1D1, PIMREG, PKM, PKN2, PLEKHA5, PLIN3, PLK1, PLPP3, PMF1, PMP22, PMPCB, PNISR, PNN, PNRC1, PNRC2, POLD2, POLD3, POLR2C, POLR2E, POLR2H, POLR2J, POLR2L, PON2, POU3F3, PPIA, PPIB, PPID, PPIF, PPIH, PPIL3, PPP1CB, PPP1CC, PPP2R5C, PPT1, PRC1, PRCP, PRDM16, PRDX1, PRDX4, PRDX6, PRIM1, PRKCSH, PRKDC, PROM1, PRP4K, PRPF31, PRPS1, PRR11, PRR16, PRSS23, PSAT1, PSIP1, PSMA3, PSMA4, PSMB4, PSMC3, PSME1, PSRC1, PTBP1, PTGES3, PTGR1, PTMA, PTN, PTPRZ1, PTTG1, PTX3, PUF60, PXDN, PXMP2, PYCR1, QKI, QPRT, RAB13, RACGAP1, RACK1, RAD21, RAD51AP1, RAI14, RAN, RANBP1, RBIS, RBM8A, RBMX, RCN1, RDH14, REEP3, REST, RFC1, RFC2, RFC4, RFC5, RFXANK, RGMA, RHOA, RHOC, RIC3, RIDA, RIF1, RMI2, RNASEH2A, RNASEH2B, RNASEH2C, RNF130, RPA1, RPA2, RPA3, RPL10, RPL10A, RPL11, RPL12, RPL13, RPL13A, RPL14, RPL15, RPL17, RPL18, RPL18A, RPL19, RPL21, RPL22, RPL22L1, RPL23, RPL23A, RPL24, RPL26, RPL27, RPL27A, RPL28, RPL29, RPL3, RPL30, RPL31, RPL32, RPL34, RPL35, RPL35A, RPL36, RPL36A, RPL37, RPL37A, RPL38, RPL39, RPL39L, RPL4, RPL41, RPL5, RPL6, RPL7, RPL7A, RPL8, RPL9, RPLP0, RPLP1, RPLP2, RPN2, RPP25L, RPRM, RPS10, RPS11, RPS12, RPS13, RPS14, RPS15, RPS15A, RPS16, RPS17, RPS18, RPS19, RPS2, RPS20, RPS21, RPS23, RPS24, RPS25, RPS27, RPS27A, RPS27L, RPS28, RPS29, RPS3, RPS3A, RPS4X, RPS5, RPS6, RPS7, RPS8, RPS9, RPSA, RRM1, RRM2, RSL1D1, RSPO1, RTKN2, RTRAF, RUVBL1, SAAL1, SAE1, SAXO6, SCAF11, SCUBE1, SDC2, SDHAF3, SDHC, SDHD, SDK2, SEC11A, SERBP1, SERF2, SERP1, SERPINB6, SERPINH1, SF3A3, SF3B5, SFRP1, SFRP2, SGO1, SGO2, SH3BGRL, SHISA2, SHROOM3, SIRAL2, SIVA1, SKA3, SLC16A1, SLC16A3, SLC16A9, SLC25A3, SLC25A37, SLC25A5, SLC2A1, SLC39A1, SLC39A10, SLC7A11, SMC2, SMC4, SMIM19, SMIM20, SMIM30, SMS, SNRPA, SNRPA1, SNRPB, SNRPC, SNRPD1, SNRPD2, SNRPD3, SNRPE, SNRPF, SNRPG, SNW1, SNX3, SOD1, SON, SOX2, SOX21, SOX3, SOX9, SP8, SPA17, SPAG16, SPARC, SPART, SPATS2L, SPC24, SPC25, SPCS2, SPRY1, SPRY2, SQLE, SRFBP1, SRI, SRSF1, SRSF10, SRSF2, SRSF3, SRSF5, SRSF7, SRSF9, SSB, SSBP1, SSR2, SSR3, SSRP1, ST13, STAG2, STK17A, STK26, STK33, STOML2, SUCLG2, SVIL, SYNE2, TACC3, TCEAL9, TCF4, TCF7L1, TCF7L2, TCTN1, TCTN3, TEAD2, TECR, TERF1, TET1, TFDP2, TFG, TGIF1, TGIF2, THYN1, TIMELESS, TJP1, TK1, TLE1, TLK1, TMA16, TMBIM6, TMED10, TMEM107, TMEM123, TMEM14C, TMEM218, TMEM230, TMEM237, TMEM255A, TMEM258, TMEM97, TMEM98, TMPO, TMSB15A, TMX1, TNIP1, TNNT1, TOP2A, TP53, TP53I13, TPBG, TPI1, TPM1, TPPP3, TPR, TPT1, TPX2, TRA2B, TRAM1, TRIM24, TRIP6, TRMT112, TSPAN3, TSPAN6, TTK, TTYH1, TUBA1B, TUBB4B, TUBB6, TXNDC12, TXNIP, TYMS, UBA52, UBB, UBE2C, UBE2T, UBXN11, UCP2, UGDH, UHRF1, UNC50, UQCC3, USP1, USP44, VEPH1, VIM, VRK1, WASF1, WBP4, WDR54, XRCC2, XRCC6, YBX3, YEATS4, ZBTB20, ZCCHC9, ZCRB1, ZEB1, ZFP36L1, ZFP36L2, ZFTRAF1, ZIC1, ZIC3, ZIC4, ZMAT1, ZNF207, ZNF511, ZRANB2, ZWINT

Column: 41467_2022_33364_MOESM7_ESM.xlsx-scores_wilcoxon_1_MONTH_ORG-NP2_n
Caption: fetal human cortex (CTX), LGE, or MGE at 7, 9, and 11 PCW8 (Fig. **4**)  Supplementary Data 4
Genes (975): AAMP, ABCF1, ACAA2, ACADM, ACP1, ACTL6A, ADCY6, ADH5, ADSL, AGPAT2, AGTRAP, AHCY, AIMP1, AK2, AKR1A1, AKR1B1, AKR7A2, ALDH7A1, ALDH9A1, ALPL, ANP32A, ANP32B, ANP32E, ANTXR1, ANXA2, ANXA5, ANXA6, APEX1, APPL1, ARHGAP18, ARID5B, ARL1, ARL2BP, ARL6IP1, ARL6IP4, ARL6IP6, ARLN, ATP1A2, ATP2B1, ATP5F1A, ATP5MC2, ATRAID, AURKB, B2M, BANF1, BARD1, BAZ2B, BBX, BCAM, BCAP29, BCAP31, BCHE, BCL2L12, BDH2, BEGAIN, BET1, BFAR, BIRC5, BLACAT1, BLOC1S1, BMP7, BMPR1A, BNIP3L, BOC, BOD1, BSG, BTBD17, BTF3, BTG3, BUB3, BUD23, BZW1, C12orf57, C14orf119, C1orf21, C1orf35, C1orf54, C6orf141, CA14, CA2, CACNG8, CALD1, CALR, CALU, CAMTA1, CAPN6, CASP6, CAST, CBX1, CCAR1, CCDC160, CCDC34, CCN1, CCNB1, CCNB1IP1, CCNB2, CCND1, CCNG1, CCT4, CCT8, CD59, CD63, CD82, CD9, CD99, CDC26, CDC37, CDH2, CDK4, CDKAL1, CENPE, CENPF, CENPH, CENPU, CENPW, CERS2, CETN2, CHCHD2, CHCHD3, CHCHD7, CHEK1, CHMP2B, CHRAC1, CIAO2A, CIB1, CKAP2, CKS1B, CKS2, CLIC1, CLNS1A, CLSPN, CLTA, CLU, CLYBL, CMTM3, CMTM6, CNBP, CNIH4, CNN3, CNPY2, CNPY3, CNPY4, CNTLN, COL11A1, COL2A1, COL4A1, COL4A2, COL4A5, COL4A6, COL5A2, COPS4, COPZ1, CPNE2, CPNE3, CRABP2, CRB2, CREM, CSRP2, CST3, CTDSP2, CTNNA1, CTNNAL1, CTNNBIP1, CTNNBL1, CTSC, CTSD, CXXC5, CYBA, CYSTM1, CYYR1, DAP, DARS1, DCAF13, DCTD, DDIT4, DDIT4L, DDOST, DECR1, DEK, DENND2B, DERA, DESI2, DHFR, DHX32, DKC1, DKKL1, DLK1, DMAC1, DMD, DNAJC19, DNAJC9, DNALI1, DNPH1, DNTTIP1, DPH5, DPPA4, DTNA, DTWD1, DTYMK, DUSP14, DUSP6, DUT, DYNC2I1, EBPL, ECI2, EEF1A1, EEF1B2, EEF1D, EFEMP1, EFNA4, EFNA5, EFNB1, EIF1AX, EIF2S3, EIF3A, EIF3D, EIF3E, EIF3F, EIF3G, EIF3H, EIF3I, EIF3L, EIF3M, EIF4B, ELAVL1, EMP3, EMX2, ENC1, ENO1, ENY2, EPHA4, EPHX2, ERBIN, ERGIC3, ERH, ERP29, ESD, ESF1, ETV4, ETV5, EXOSC8, EXTL2, EZR, FABP7, FAM111A, FAM13A, FAT1, FAU, FBL, FBLN1, FBXO5, FDX1, FEZF1, FEZF2, FGF17, FGFBP3, FGFR1, FIGN, FKBP10, FLNA, FLRT3, FN1, FOXP1, FRMD4A, FRZB, FSTL1, FTL, FUCA2, FUS, FXR1, FZD3, FZD5, G3BP1, G6PC3, GABPB1, GALM, GAR1, GAREM1, GAS1, GCC2, GDI2, GINS2, GLB1, GLI3, GLO1, GNG11, GNG5, GOLGB1, GOLM1, GPATCH2, GPBP1L1, GPC3, GPR143, GPX7, GPX8, GRN, GSTK1, GSTO1, GSTP1, GTF2H5, GTSE1, GYPC, H2AJ, H2AX, H2AZ1, H2AZ2, H3-3A, HACD3, HADH, HADHA, HADHB, HAUS1, HBP1, HDAC3, HDC, HDGF, HEBP1, HELLS, HES1, HES4, HIBCH, HINT1, HIP1, HLA-A, HLA-C, HMG20B, HMGA2, HMGB1, HMGB2, HMGN1, HMGN2, HMGN3, HMGN5, HMMR, HNRNPA0, HNRNPA1, HNRNPA1L2, HNRNPA2B1, HNRNPA3, HNRNPC, HNRNPD, HNRNPDL, HNRNPF, HNRNPH1, HNRNPK, HNRNPM, HNRNPR, HNRNPU, HOMER3, HPF1, HSBP1, HSD17B10, HSD17B12, HSP90AA1, HSP90AB1, HSP90B1, HSPA5, HSPB1, HSPD1, HSPE1, HYAL2, IER3, IFI44L, IFI6, IFITM2, IFITM3, IFT25, IFT57, IFT74, IFTAP, IGFBP2, IGFBP5, IGSF1, IL17RD, ILF2, ILF3, IMPDH2, ISOC2, ISYNA1, ITGB1, ITGB3BP, ITM2B, ITM2C, JAM2, JAM3, JMJD1C, JUN, KAT7, KDELR1, KIF20B, KITLG, KNOP1, KPNB1, KRR1, KRT18, LAMC1, LAMP1, LAMTOR5, LAPTM4A, LARP7, LBR, LDAF1, LDHB, LEPROT, LGALS3BP, LGMN, LHFPL6, LHX2, LMAN1, LMNB1, LMO1, LRP2, LRPAP1, LRRC17, LSM14A, LSM2, LSM4, LSM5, LSR, LTA4H, LTBP4, LYAR, LYN, LYRM4, MACROH2A1, MAD2L1, MAF, MAFB, MAGED2, MAGEF1, MAGOH, MANBAL, MANF, MAP2K1, MAPKAPK3, MASP1, MAT2B, MBIP, MCM3, MCM7, MCUB, MDFI, MDK, MED28, MED4, METTL21A, MFAP1, MFAP2, MFGE8, MGME1, MGMT, MGST1, MGST2, MGST3, MIS18A, MIS18BP1, MKI67, MLEC, MOB1A, MOXD1, MPDZ, MPST, MRPL11, MRPL19, MRPL22, MRPL3, MRPL47, MRPS26, MRPS27, MRPS7, MRPS9, MSI1, MSI2, MSN, MT-ATP6, MT-CO1, MT-CO2, MT-CO3, MT-CYB, MT-ND1, MT-ND2, MT-ND5, MT-ND6, MTAP, MYL12A, MYO10, NAA38, NACA, NAP1L1, NARS1, NASP, NCSTN, NDUFB5, NELFCD, NES, NFIA, NFIB, NHP2, NIFK, NKTR, NME4, NOB1, NONO, NOP53, NOTCH1, NOTCH2, NPC2, NPM1, NPM3, NSMCE4A, NSRP1, NT5C, NUAK2, NUCB1, NUCKS1, NUCLEOLIN, NUDCD2, NUDT5, NUSAP1, NXT2, ODC1, OIP5, ORC6, ORMDL1, OSTC, OTX2, P3H4, P4HA1, P4HB, PABPC1, PAICS, PAIP2, PALLD, PARK7, PARP1, PBDC1, PBXIP1, PCBP2, PCDH10, PCLAF, PCNA, PDCD4, PDIA3, PDIA4, PDIA6, PDLIM2, PDLIM5, PDLIM7, PEF1, PEX19, PEX2, PFDN5, PFN1, PGD, PHACTR2, PHB1, PHB2, PHGDH, PHTF1, PIGT, PIH1D1, PIMREG, PIPOX, PKM, PLEKHA5, PLEKHB1, PLEKHD1, PLIN3, PLP1, PLTP, PMF1, PMP22, PMPCB, PNISR, PNKP, PNN, PNRC1, PNRC2, POLR1H, POLR2C, POLR2E, POLR2G, POLR2L, PON2, PPIA, PPIB, PPIL1, PPP1CC, PPP4R2, PPT1, PRCP, PRDM16, PRDX1, PRDX2, PRDX3, PRDX4, PRDX6, PRELID1, PRKDC, PRP4K, PRPF31, PRPF38A, PRR16, PRSS23, PRSS33, PSAP, PSAT1, PSIP1, PSMA1, PSMA3, PSMA4, PSMD11, PSMD6, PSRC1, PTBP1, PTGR1, PTMA, PTN, PTPN4, PTPRG, PTPRZ1, PTTG1, PUF60, PXDN, QPRT, QTRT1, RAB13, RAB34, RAB38, RACK1, RAI14, RAN, RANBP1, RBBP7, RBIS, RBM39, RBM8A, RBMX, RCN1, REPIN1, REST, RFC1, RFX5, RFXANK, RHOA, RHOC, RHOH, RHOU, RIPPLY3, RNASEH2A, RNASEH2C, RNF114, RNF130, RO60, RPA1, RPA3, RPIA, RPL10, RPL10A, RPL11, RPL12, RPL13, RPL13A, RPL14, RPL15, RPL17, RPL18, RPL18A, RPL19, RPL21, RPL22, RPL22L1, RPL23, RPL23A, RPL24, RPL26, RPL27, RPL27A, RPL28, RPL29, RPL3, RPL30, RPL31, RPL32, RPL34, RPL35, RPL35A, RPL36, RPL36A, RPL37, RPL37A, RPL38, RPL39, RPL4, RPL41, RPL5, RPL6, RPL7, RPL7A, RPL8, RPL9, RPLP0, RPLP1, RPLP2, RPN2, RPS10, RPS11, RPS12, RPS13, RPS14, RPS15, RPS15A, RPS16, RPS17, RPS18, RPS19, RPS2, RPS20, RPS21, RPS23, RPS24, RPS25, RPS27, RPS27A, RPS27L, RPS28, RPS29, RPS3, RPS3A, RPS4X, RPS5, RPS6, RPS7, RPS8, RPS9, RPSA, RRBP1, RSL1D1, RSPO1, RSRP1, RTCB, RTRAF, SAE1, SALL2, SAT1, SCAF11, SCCPDH, SCP2, SCUBE1, SDHAF3, SDHC, SDHD, SEC11A, SEC63, SELENBP1, SELENOH, SELENOM, SELENOP, SEMA6A, SERBP1, SERF2, SERINC2, SERINC5, SERPINB6, SERPINF1, SERPING1, SERPINH1, SESN3, SF3A3, SFRP2, SFT2D1, SH3BGRL, SHROOM3, SINHCAF, SIRAL2, SIVA1, SIX3, SKP1, SLC16A1, SLC18B1, SLC20A1, SLC25A3, SLC25A37, SLC25A39, SLC25A6, SLC2A1, SLC39A1, SLC39A10, SLC39A6, SLC75A1, SLF1, SLIT2, SMARCA1, SMARCC1, SMC2, SMC4, SMC5, SMIM19, SMIM20, SMIM30, SMOC1, SMS, SNAPIN, SNRPA, SNRPB, SNRPC, SNRPD1, SNRPD2, SNRPD3, SNRPE, SNRPF, SNRPG, SNW1, SNX17, SNX3, SOD1, SON, SOX1, SOX2, SOX9, SP8, SPARC, SPARCL1, SPART, SPATA6, SPCS2, SPRY1, SPRY2, SPTSSA, SRI, SRP14, SRSF1, SRSF10, SRSF2, SRSF3, SRSF5, SRSF7, SRSF9, SS18, SSB, SSR3, ST13, ST6GALNAC3, ST6GALNAC5, STAG2, STK26, STK33, STOML2, STX7, SUCLG2, SVIL, SYNE2, TAF7, TBCA, TCEAL8, TCEAL9, TCF4, TCF7L1, TCF7L2, TCTN1, TCTN3, TEAD2, TECR, TERF1, TFAM, TFDP2, TGIF1, TGIF2, THYN1, TIMCC, TIMELESS, TJP1, TLE4, TLK1, TMA16, TMBIM4, TMBIM6, TMCO1, TMED1, TMED10, TMED4, TMED9, TMEM101, TMEM109, TMEM123, TMEM126B, TMEM147, TMEM14B, TMEM14C, TMEM218, TMEM230, TMEM258, TMEM9, TMEM97, TMEM98, TMPO, TMX1, TNFRSF1A, TNIP1, TNNT1, TOM1L1, TOP2A, TP53, TP53I13, TPBG, TPM1, TPR, TPRKB, TPT1, TRAM1, TRIB2, TRIM56, TRIM58, TRIP6, TRMT112, TRPM3, TSPAN14, TSPAN3, TSPAN6, TSPO, TTYH1, TUBA1B, TUFM, TXNDC12, TXNDC17, TXNIP, TYMS, UBA52, UBAC2, UBB, UBE2C, UBE2E1, UBXN4, UCP2, UFC1, UFL1, UGDH, UNC50, UNG, USP1, USP44, VASP, VIM, VIPR2, VRK1, WASF2, WBP4, WDR18, WDR25, WDR73, WFIKKN1, WNT7B, XBP1, XRCC5, XRCC6, XRN2, XXYLT1, YBX3, YIF1A, ZC3H15, ZFP36L1, ZFTRAF1, ZFYVE16, ZIC1, ZIC2, ZIC3, ZIC4, ZNF207, ZNF22, ZNF24, ZNF511, ZNF518A, ZNF672, ZRANB2, ZWINT

Column: 41467_2022_33364_MOESM7_ESM.xlsx-scores_wilcoxon_1_MONTH_ORG-NP3_n
Caption: fetal human cortex (CTX), LGE, or MGE at 7, 9, and 11 PCW8 (Fig. **4**)  Supplementary Data 4
Genes (960): ABI2, ABRACL, ABT1, ACAA2, ACADVL, ACP1, ACP6, ACTB, ACTG1, ACTL6A, ACTN1, ACTN4, ADA, ADAMTS12, ADAMTS6, ADAMTS9, ADD3, ADGRL4, ADH5, ADI1, ADM, ADSL, AHCY, AIDA, AKAP13, AKR7A2, ALDH9A1, ALG14, AMOT, ANAPC16, ANGPTL1, ANP32B, ANP32E, ANTXR1, ANTXR2, ANXA2, ANXA5, ANXA6, AOPEP, AP1S2, AP3B1, APH1A, AR, ARF5, ARGLU1, ARHGAP18, ARHGAP26, ARHGAP29, ARL1, ARL2BP, ARL4A, ARL5A, ARL6IP1, ARL6IP4, ARLN, ARPC1B, ARPC5, ASAH1, ASCL2, ASF1A, ATF3, ATOH8, ATP2B1, ATP5F1E, ATP5MC2, ATP5MC3, ATRAID, AXL, B2M, BANF1, BAX, BAZ2B, BBLN, BBX, BCHE, BCL2L12, BCL7C, BDH2, BEX3, BLACAT1, BLOC1S1, BLOC1S4, BMP7, BMPR1A, BMPR1B, BOC, BOD1, BTBD17, BTF3, BUB3, BZW1, C11orf58, C12orf57, C14orf119, C19orf53, C1orf122, C1orf21, C1orf54, C9orf72, CA12, CACNG7, CACNG8, CADM1, CALD1, CALU, CAMK4, CAMTA1, CAP1, CAPN2, CASP3, CASP6, CAST, CC2D2A, CCDC102B, CCDC80, CCDC85B, CCN1, CCNB1IP1, CCND1, CCNG1, CD164, CD59, CD63, CD81, CD99, CDC26, CDC37, CDC42EP3, CDH13, CDK14, CDK4, CDK6, CEACAM21, CENPH, CENPK, CENPW, CERS2, CFL1, CHCHD1, CHCHD2, CHEK1, CHMP2B, CHMP4B, CHRAC1, CHST11, CHST7, CIB1, CKS1B, CKS2, CLIC1, CLNS1A, CLSPN, CLTA, CMTM3, CMTM6, CNIH4, CNN2, CNN3, CNPY2, CNPY3, COA3, COL4A1, COL4A2, COL4A5, COL5A2, COLGALT2, COMMD4, COTL1, COX4I1, CPNE2, CPNE4, CRABP2, CREB5, CREM, CSRP1, CSRP2, CST3, CTDSP2, CTNNA1, CTNNAL1, CTNNBIP1, CTSC, CYBA, CYSTM1, DAP, DCAF13, DDAH2, DDOST, DDR1, DEK, DENND2B, DERA, DESI2, DHFR, DHX32, DKKL1, DLK1, DMAC1, DMD, DNAJC19, DNAJC9, DNALI1, DNPH1, DOCK7, DPPA4, DTNA, DTYMK, DUSP23, DUSP6, DUT, DYNC2I1, EBPL, ECI2, EEF1A1, EEF1B2, EEF1D, EFNA4, EID1, EIF2AK4, EIF2S3, EIF3D, EIF3E, EIF3F, EIF3G, EIF4E2, EIF5A, ELAVL1, ELF1, EML4, EMP3, EMX2, ENC1, ENY2, EPB41L2, EPHA4, EPOP, ERGIC3, ERH, ERI1, ERLEC1, ESD, ETV4, ETV5, EXT1, EZR, FAAP20, FAHD2A, FAM111A, FAM120AOS, FANCF, FAT1, FBL, FBLN1, FBN2, FDX1, FERMT2, FEZ2, FEZF1, FEZF2, FGFR1, FGFR1OP2, FIGN, FJX1, FKBP10, FLNA, FLRT3, FN1, FNDC3A, FOXP1, FOXP4, FRMD4A, FSTL1, FTL, FUS, FZD3, FZD5, G6PC3, GADD45A, GALNT7, GAREM1, GAS1, GINS2, GLG1, GLIPR2, GLO1, GLRX5, GNAS, GNB4, GNG11, GNG12, GNG5, GPATCH2, GPBP1L1, GPX1, GPX4, GPX8, GRK5, GRM3, GRN, GSN, GSTO1, GSTP1, GTF2H5, GTF3C6, GYPC, H2AJ, H2AX, H2AZ2, HADHB, HAUS1, HBP1, HDDC2, HDLBP, HEBP2, HELLS, HES1, HES5, HEY1, HIBCH, HIGD1A, HIGD2A, HINT1, HINT2, HIVEP3, HLA-A, HMG20B, HMGA2, HMGB1, HMGB2, HMGN1, HMGN2, HMGN3, HMGN5, HNRNPA0, HNRNPA1, HNRNPA2B1, HNRNPA3, HNRNPM, HOMER3, HSBP1, HSD17B10, HSPB1, HSPE1, HYAL2, ID2, ID3, IER3, IER3IP1, IFI44L, IFITM2, IFITM3, IFT22, IGF2R, IGFBP2, IGFBP5, IGSF1, IL17RD, ILF2, ILK, IPO11, IRF2, IRF2BPL, ISCU, ISOC1, ITGB1, ITGB5, ITM2B, ITSN1, JAM2, JARID2, JMJD1C, JUN, KAT7, KATNBL1, KDELR1, KDM5A, KITLG, KIZ, KLF3, KLF6, KLHDC8A, KNOP1, KRT18, L1TD1, LAMA1, LAMC1, LAMTOR1, LAMTOR5, LAPTM4A, LDHB, LDLRAD3, LEPROT, LEPROTL1, LGALS1, LGALS3, LGI2, LHX2, LIMA1, LIMS1, LINGO2, LITAF, LMCD1, LMO2, LMO3, LPAR6, LPIN2, LPP, LRP10, LRRC17, LRRC3B, LSM14A, LSM2, LSM3, LSM4, LSM5, LSM8, LSR, LUZP1, LYRM4, M6PR, MACROH2A1, MAF, MAFB, MAGED2, MAGI1, MAGOH, MAML2, MANF, MAP2K1, MAPK1IP1L, MARVELD3, MBIP, MCL1, MCM3, MDFI, MDK, MEA1, MED28, MED4, MEGF10, MFAP2, MFGE8, MGMT, MGST1, MGST2, MGST3, MIER1, MIMS2, MIS18A, MIS18BP1, MLEC, MLLT6, MMP2, MOB1A, MORF4L1, MPDZ, MPHOSPH6, MPST, MRPL11, MRPL14, MRPL17, MRPL20, MRPL22, MRPL3, MRPL33, MRPL34, MRPL47, MRPL51, MRPS16, MRPS18A, MSI2, MSN, MT-ATP6, MT-CO1, MT-CO2, MT-CO3, MT-CYB, MT-ND1, MT-ND2, MT-ND3, MT-ND5, MTCH1, MTHFD2L, MTUS1, MYADM, MYH9, MYL12A, MYL12B, MYL6, MYO10, MYO1B, NAB2, NACA, NAP1L1, NCALD, NDST4, NDUFA3, NDUFC1, NDUFS5, NEDD8, NEFM, NEK6, NELFCD, NELL2, NES, NETO2, NFE2L2, NFIA, NFIB, NINJ1, NME4, NOSIP, NOTCH1, NPC2, NPM1, NPM3, NRN1, NT5C, NTAN1, NUCLEOLIN, NUDCD2, NUDT4, NUTF2, NXT2, OPN3, OST4, OSTC, PABPC1, PARD3B, PARK7, PARP1, PAX7, PBXIP1, PCBP2, PCDH11X, PCDH9, PCGF2, PCNA, PDCD2, PDCD4, PDCD6, PDGFD, PDIA3, PDIA6, PDLIM2, PDLIM5, PDLIM7, PEAK1, PEBP1, PERP, PFDN5, PFN1, PHB1, PHB2, PHLDB2, PIGC, PLAAT3, PLEKHA4, PLEKHB1, PLEKHG1, PLIN3, PLLP, PLTP, PMAIP1, PMF1, PNISR, PNKD, PNN, PNRC2, POC1B, POLR1H, POLR2E, POLR2G, POLR2J, PON2, POP5, PPDPF, PPFIBP1, PPIA, PPIG, PPP1CA, PRCP, PRDX2, PRDX3, PRDX6, PRELID1, PRKDC, PRR13, PRRX1, PRSS23, PSMA1, PTBP1, PTGR1, PTN, PTPA, PTPN4, PTPRG, PTPRZ1, PTRHD1, PTTG1, PTTG1IP, PYURF, QKI, RAB13, RAB34, RAB38, RAC1, RACK1, RALB, RALBP1, RALY, RAMAC, RANBP1, RBM8A, RBMS1, RBMX, RBPMS, RCN1, RDX, REEP3, REST, REXO2, RFC1, RFXANK, RGS20, RHOA, RHOC, RHOJ, RIPPLY3, RMI2, RNASEH2C, RNF130, RNF213, RNF7, ROR2, RORB, RPA3, RPIA, RPL10, RPL10A, RPL11, RPL12, RPL13, RPL13A, RPL14, RPL15, RPL17, RPL18, RPL19, RPL21, RPL22, RPL22L1, RPL23, RPL23A, RPL26, RPL27, RPL27A, RPL28, RPL29, RPL3, RPL30, RPL31, RPL32, RPL35, RPL35A, RPL37, RPL39, RPL4, RPL41, RPL5, RPL6, RPL7, RPL7A, RPL8, RPL9, RPLP1, RPLP2, RPS10, RPS11, RPS12, RPS14, RPS15, RPS15A, RPS16, RPS17, RPS18, RPS19, RPS2, RPS20, RPS23, RPS24, RPS25, RPS26, RPS27, RPS27A, RPS27L, RPS29, RPS3, RPS3A, RPS4X, RPS6, RPS7, RPS8, RPS9, RPSA, RRBP1, RSRP1, RTRAF, RWDD1, S100A11, SALL2, SAP18, SAT1, SCAF11, SCG2, SCP2, SDC2, SDHC, SDHD, SEC11A, SEC14L1, SEC61B, SEC63, SELENOH, SELENOM, SELENOP, SELENOW, SEMA6A, SEMA6D, SERF2, SERINC2, SERINC5, SERPINB6, SERPING1, SERPINH1, SESN3, SH3BGRL, SH3KBP1, SHC1, SHROOM3, SHTN1, SINHCAF, SIPA1L1, SIRAL2, SIVA1, SIX3, SKP1, SLC12A2, SLC16A4, SLC18B1, SLC24A2, SLC25A13, SLC25A3, SLC25A37, SLC25A39, SLC25A5, SLC25A6, SLC2A1, SLC2A3, SLC38A2, SLC39A1, SLC3A2, SLC75A1, SLF1, SLF2, SLIT2, SMC5, SMIM10L1, SMIM19, SMIM20, SMIM30, SMIM7, SMOC1, SMS, SNAPIN, SNF8, SNRPB, SNRPC, SNRPD2, SNRPD3, SNRPE, SNRPF, SNRPG, SNU13, SNX17, SNX3, SNX9, SOD1, SORBS3, SOX2, SPARC, SPARCL1, SPART, SPATA6, SPG21, SPRED1, SPRY1, SPRY2, SPRY4, SPTSSA, SREK1IP1, SRI, SRP14, SRRM2, SRSF1, SRSF2, SRSF3, SRSF5, SRSF9, SS18, SSBP1, SSR3, ST6GALNAC5, STK33, STK38L, STMP1, STOML2, STUB1, STX7, SUMO1, SUMO2, SUPT4H1, SVIP, SYAP1, SYPL1, SYTL2, SZRD1, TACC2, TAF11, TAGLN, TAGLN2, TAPBP, TBCA, TBL1XR1, TCEA1, TCEAL7, TCEAL8, TCEAL9, TCF12, TCF3, TCF4, TCF7L1, TCF7L2, TCIM, TEAD2, TEX9, TFDP2, TGFB1I1, TGIF1, THYN1, TIAM1, TIMCC, TIMM13, TIMP1, TJP1, TLE4, TLK1, TMA7, TMBIM6, TMED1, TMED9, TMEM106C, TMEM109, TMEM123, TMEM126B, TMEM131, TMEM134, TMEM147, TMEM14B, TMEM14C, TMEM165, TMEM170A, TMEM177, TMEM179B, TMEM216, TMEM219, TMEM230, TMEM38B, TMEM98, TMSB4X, TMTC1, TNFRSF12A, TNFRSF1A, TNIP1, TP53, TP53I13, TPBG, TPD52L1, TPGS2, TPM1, TPM3, TPM4, TPR, TPT1, TRAF3IP2, TRAF4, TRAM1, TRIB2, TRIM44, TRIM56, TRIP6, TRMT112, TSPAN14, TSPAN15, TSPAN6, TSPO, TTYH1, TUBA1B, TUBB6, TUSC3, TXNDC12, TXNDC17, TYMS, UBA52, UBE2D3, UBE2E1, UBE2I, UBE2J1, UBE2L3, UBL5, UBXN4, UFC1, UFD1, UNC50, UNC5C, URM1, USP1, USP44, VAMP3, VASP, VAX1, VCL, VGLL4, VIM, VIPR2, VMP1, WASF2, WDR1, WEE1, WTAP, XPNPEP1, YAP1, YBX3, YES1, ZFAND6, ZFP36L1, ZFYVE16, ZIC1, ZIC4, ZNF207, ZNF22, ZNF423, ZNF511, ZNF518A, ZNF521, ZNF672, ZNF706, ZSWIM7, ZWINT, ZYX
